Paper: PMC7895926
Gene lists read by software from the paper's tables and supplementary files (Rummagene). Names were converted to human gene symbols, whatever the organism studied; row order is not kept.

Column: 42003_2020_1619_MOESM3_ESM.xlsx-Fig_2a-d-Unnamed_0
Caption: the findings of this study are available from the European Nucleotide Archive (accession number: ERP**1**)  Supplementary Data 1
Genes (8): ABCA12, FLG, DSC2, GBA1, COL3A1, COL1A1, FBN1, ELN

Column: 42003_2020_1619_MOESM3_ESM.xlsx-Fig_S5-Unnamed_0
Caption: the findings of this study are available from the European Nucleotide Archive (accession number: ERP**1**)  Supplementary Data 1
Genes (8): FLG, ELN, COL3A1, DSC2, COL1A1, ABCA12, PCNA, GBA1
